Paper: PMC9296940 (part 2 of 4)
Gene lists read by software from the paper's tables and supplementary files (Rummagene). Names were converted to human gene symbols, whatever the organism studied; row order is not kept.

Column: crt-2021-854_S9_Table.xlsx-S9_Table-Unnamed_27
Genes (7): BAZ1A, CFL2, EAPP, EGLN3, NPAS3, SNX6, SPTSSA

Column: crt-2021-854_S9_Table.xlsx-S9_Table-Unnamed_28
Genes (21): C18orf21, CELF4, DTNA, ELP2, FHOD3, GALNT1, INO80C, KIAA1328, MAPRE2, MOCOS, PIK3C3, RIT2, RPRD1A, SETBP1, SLC39A6, SYT4, TPGS2, ZNF24, ZNF396, ZNF397, ZSCAN30

Column: crt-2021-854_S9_Table.xlsx-S9_Table-Unnamed_29
Genes (14): CWH43, DCUN1D4, ERVMER34-1, FRYL, LRRC66, OCIAD1, OCIAD2, RASL11B, SGCB, SLAIN2, SLC10A4, SPATA18, USP46, ZAR1

Column: crt-2021-854_S9_Table.xlsx-S9_Table-Unnamed_30
Genes (169): AARS2, ABCC10, ANKS1A, APOBEC2, ARMC12, B3GALT4, BAK1, BICRAL, BLTP3A, BNIP5, BRPF3, BTBD9, BYSL, C6orf132, C6orf89, CAPN11, CCDC167, CCND3, CDKN1A, CLPS, CLPSL1, CLPSL2, CMTR1, CNPY3, COL11A2, CPNE5, CRIP3, CUL7, CUL9, CUTA, DAAM2, DAXX, DEF6, DLK2, DNAH8, DNPH1, DRC5, ETV7, FANCE, FGD2, FKBP5, FOXP4, FRS3, GLO1, GLP1R, GNMT, GRM4, GTPBP2, GUCA1A, GUCA1B, HMGA1, HSD17B8, HSP90AB1, ILRUN, IP6K3, ITPR3, KCNK16, KCNK17, KCNK5, KCTD20, KIF6, KIFC1, KLC4, KLHDC3, LEMD2, LHFPL5, LRFN2, LRRC73, MAD2L1BP, MAPK13, MAPK14, MDFI, MDGA1, MEA1, MED20, MLN, MOCS1, MRPL14, MRPL2, MRPS10, MRPS18A, MTCH1, NCR2, NFKBIE, NFYA, NUDT3, OARD1, PACSIN1, PEX39, PEX6, PFDN6, PGC, PHF1, PI16, PIM1, PNPLA1, POLH, POLR1C, PPARD, PPIL1, PPP2R5D, PRICKLE4, PRPH2, PTCRA, PTK7, PXT1, RGL2, RING1, RNF8, RPL10A, RPL7L1, RPS10, RPS10-NUDT3, RPS18, RRP36, RSPH9, RXRB, SAYSD1, SCUBE3, SLC22A7, SLC26A8, SLC29A1, SLC35B2, SLC39A7, SMIM29, SNRPC, SPATS1, SPDEF, SRF, SRPK1, SRSF3, STK38, SYNGAP1, TAF11, TAF8, TAPBP, TBC1D22B, TBCC, TCP11, TEAD3, TFEB, TJAP1, TMEM151B, TMEM217, TMEM63B, TOMM6, TREM1, TREM2, TREML1, TREML2, TREML4, TRERF1, TSPO2, TTBK1, TULP1, UBR2, UNC5CL, UQCC2, USP49, VEGFA, VPS52, WDR46, XPO5, YIPF3, ZBTB22, ZBTB9, ZFAND3, ZNF318, ZNF76

Column: crt-2021-854_S9_Table.xlsx-S9_Table-Unnamed_33
Genes (159): ADGRB3, AFG1L, AK9, AKIRIN2, AMD1, ANKRD6, ARMC2, ASCC3, ATG5, B3GAT2, BACH2, BCKDHB, BEND3, C6orf163, CASP8AP2, CCN6, CCNC, CD109, CD164, CDC40, CDC50A, CDK19, CEP162, CEP57L1, CFAP206, CGA, CGAS, CNR1, COL12A1, COL19A1, COL9A1, COQ3, COX7A2, CYB5R4, DDO, DDX43, DOP1A, DPPA5, EEF1A1, ELOVL4, EPHA7, EYS, FAM135A, FAM229B, FAXC, FBXL4, FHL5, FIG4, FILIP1, FOXO3, FUT9, FYN, GABRR1, GABRR2, GJA10, GJB7, GPR6, GPR63, GRIK2, GTF3C6, HACE1, HDAC2, HMGN3, HS3ST5, HTR1B, HTR1E, IBTK, IMPG1, IRAK1BP1, KCNQ5, KHDC1, KHDC1L, KHDC3L, KLHL32, LAMA4, LCA5, LIN28B, LMBRD1, LYRM2, MANEA, MAP3K7, MARCKS, MCHR2, MDN1, ME1, METTL24, MICAL1, MMS22L, MRAP2, MTO1, MTRES1, MYO6, NDUFAF4, NR2E1, NT5E, OGFRL1, OOEP, ORC3, OSTM1, PDSS2, PGM3, PHIP, PM20D2, PNISR, PNRC1, POPDC1, POPDC3, POU3F2, PPIL6, PRDM1, PRDM13, PREP, PRSS35, QRSL1, RARS2, REV3L, RFPL4B, RIMS1, RIPPLY2, RNGTT, RPF2, RRAGD, RTN4IP1, RWDD2A, SCML4, SDHAF4, SEC63, SENP6, SESN1, SH3BGRL2, SIM1, SLC16A10, SLC17A5, SLC22A16, SLC35A1, SLC60A2, SMAP1, SMIM8, SMPD2, SNAP91, SNX14, SNX3, SOBP, SPACA1, SRSF12, SYNCRIP, TBX18, TENT5A, TPBG, TRAF3IP2, TTK, TUBE1, UBE2J1, UBE3D, UFL1, USP45, WASF1, ZBTB24, ZNF292

Column: crt-2021-854_S8_Table.xlsx-S8_Table-Unnamed_1
Caption: focal regions involved previously reported, as well as some novel, genes altered in BC (**S8**)
Genes (16): BEST3, CCT2, CNOT2, CPM, CPSF6, FRS2, KCNMB4, LRRC10, LYZ, MDM2, NUP107, PTPRB, PTPRR, RAB3IP, SLC35E3, YEATS4

Column: crt-2021-854_S8_Table.xlsx-S8_Table-Unnamed_2
Caption: focal regions involved previously reported, as well as some novel, genes altered in BC (**S8**)
Genes (70): ADAMTS4, APOA2, ARHGAP30, ATF6, ATP1A2, ATP1A4, B4GALT3, C1orf226, CASQ1, CCDC190, CD244, CD48, CD84, CFAP126, COPA, DCAF8, DDR2, DEDD, DUSP12, F11R, FCER1G, FCGR2A, FCGR2B, FCGR2C, FCGR3A, FCGR3B, FCRLA, FCRLB, HSD17B7, HSPA6, IGSF8, IGSF9, ITLN1, ITLN2, KCNJ10, KCNJ9, KLHDC9, LY9, MPZ, NCSTN, NDUFS2, NECTIN4, NHLH1, NIT1, NOS1AP, NR1I3, OLFML2B, PCP4L1, PEA15, PEX19, PFDN2, PIGM, PPOX, RGS4, RGS5, SDHC, SH2D1B, SLAMF1, SLAMF6, SLAMF7, SLAMF9, SPATA46, TOMM40L, TSTD1, UAP1, UFC1, UHMK1, USF1, USP21, VANGL2

Column: crt-2021-854_S8_Table.xlsx-S8_Table-Unnamed_3
Caption: focal regions involved previously reported, as well as some novel, genes altered in BC (**S8**)
Genes (14): ANO1, CCND1, CTTN, FADD, FGF19, FGF3, FGF4, LTO1, MRGPRD, MRGPRF, MYEOV, PPFIA1, SHANK2, TPCN2

Column: crt-2021-854_S8_Table.xlsx-S8_Table-Unnamed_4
Caption: focal regions involved previously reported, as well as some novel, genes altered in BC (**S8**)
Genes (10): CAND2, IQSEC1, MKRN2, PPARG, RAF1, RPL32, SYN2, TIMP4, TMEM40, TSEN2

Column: crt-2021-854_S8_Table.xlsx-S8_Table-Unnamed_5
Caption: focal regions involved previously reported, as well as some novel, genes altered in BC (**S8**)
Genes (16): ANKRD46, COX6C, FBXO43, GRHL2, NCALD, OSR2, PABPC1, POLR2K, RGS22, RNF19A, SNX31, SPAG1, STK3, VPS13B, YWHAZ, ZNF706

Column: crt-2021-854_S8_Table.xlsx-S8_Table-Unnamed_6
Caption: focal regions involved previously reported, as well as some novel, genes altered in BC (**S8**)
Genes (6): ARHGAP17, CACNG3, PRKCB, RBBP6, SLC5A11, TNRC6A

Column: crt-2021-854_S8_Table.xlsx-S8_Table-Unnamed_8
Caption: focal regions involved previously reported, as well as some novel, genes altered in BC (**S8**)
Genes (21): ARL5C, CACNB1, CDK12, ERBB2, FBXL20, FBXO47, GRB7, IKZF3, LASP1, MED1, MIEN1, NEUROD2, PGAP3, PLXDC1, PNMT, PPP1R1B, RPL19, STAC2, STARD3, TCAP, ZPBP2

Column: crt-2021-854_S8_Table.xlsx-S8_Table-Unnamed_9
Caption: focal regions involved previously reported, as well as some novel, genes altered in BC (**S8**)
Genes (5): FLG, FLG2, HRNR, RPTN, TCHH

Column: crt-2021-854_S8_Table.xlsx-S8_Table-Unnamed_10
Caption: focal regions involved previously reported, as well as some novel, genes altered in BC (**S8**)
Genes (13): IFT20, LYRM9, NLK, NOS2, POLDIP2, SARM1, SEBOX, SLC13A2, SLC46A1, TMEM97, TNFAIP1, VMA12, VTN

Column: crt-2021-854_S8_Table.xlsx-S8_Table-Unnamed_11
Caption: focal regions involved previously reported, as well as some novel, genes altered in BC (**S8**)
Genes (8): ARL8B, BHLHE40, EDEM1, GRM7, ITPR1, LRRN1, SETMAR, SUMF1

Column: crt-2021-854_S8_Table.xlsx-S8_Table-Unnamed_12
Caption: focal regions involved previously reported, as well as some novel, genes altered in BC (**S8**)
Genes (9): CDKAL1, E2F3, HDGFL1, ID4, MBOAT1, NRSN1, PRL, RNF144B, SOX4

Column: crt-2021-854_S8_Table.xlsx-S8_Table-Unnamed_13
Caption: focal regions involved previously reported, as well as some novel, genes altered in BC (**S8**)
Genes (10): DNAJA2, GPT2, HDIP1, ITFG1, MYLK3, NETO2, ORC6, PHKB, SHCBP1, VPS35

Column: crt-2021-854_S8_Table.xlsx-S8_Table-Unnamed_15
Caption: focal regions involved previously reported, as well as some novel, genes altered in BC (**S8**)
Genes (174): ABCC5, ABCF3, ACAP2, ACTL6A, ACTRT3, ADIPOQ, AHSG, ALG3, AP2M1, APOD, ATP11B, ATP13A3, ATP13A4, ATP13A5, B3GNT5, BCL6, BDH1, C3orf70, CAMK2N2, CCDC39, CCDC50, CEP19, CHRD, CLCN2, CLDN1, CLDN11, CLDN16, CPN2, CRYGS, DCUN1D1, DGKG, DLG1, DNAJB11, DNAJC19, DRC9, DVL3, DYNLT2B, ECE2, ECT2, EHHADH, EIF2B5, EIF4A2, EIF4G1, EIF5A2, EPHB3, ETV5, FAM131A, FAM43A, FBXO45, FETUB, FGF12, FNDC3B, FXR1, FYTTD1, GHSR, GMNC, GNB4, GOLIM4, GP5, GPR160, HES1, HRG, HTR3C, HTR3D, HTR3E, IGF2BP2, IL1RAP, KCNMB2, KCNMB3, KLHL24, KLHL6, KNG1, LAMP3, LIPH, LMLN, LPP, LRCH3, LRRC15, LRRC31, LRRC34, LRRIQ4, LSG1, MAGEF1, MAP3K13, MAP6D1, MASP1, MB21D2, MCCC1, MCF2L2, MECOM, MELTF, MFN1, MRPL47, MUC20, MUC4, MYNN, NAALADL2, NCBP2, NCEH1, NDUFB5, NLGN1, NRROS, OPA1, OSTN, P3H2, PAK2, PARL, PCYT1A, PDCD10, PEX5L, PHC3, PIGX, PIGZ, PIK3CA, PLAAT1, PLD1, POLR2H, PPP1R2, PRKCI, PSMD2, PYDC2, RFC4, RNF168, RPL22L1, RPL35A, RPL39L, RTP1, RTP2, RTP4, RUBCN, SAMD7, SEC62, SENP2, SENP5, SERPINI1, SERPINI2, SKIL, SLC2A2, SLC51A, SLC7A14, SMCO1, SOX2, SPATA16, SST, ST6GAL1, TBCCD1, TBL1XR1, TFRC, THPO, TM4SF19, TMEM207, TMEM212, TMEM41A, TMEM44, TNFSF10, TNIK, TNK2, TP63, TPRG1, TRA2B, TTC14, UBXN7, USP13, UTS2B, VPS8, VWA5B2, WDR49, WDR53, XXYLT1, YEATS2, ZBBX, ZDHHC19, ZMAT3, ZNF639

Column: crt-2021-854_S8_Table.xlsx-S8_Table-Unnamed_16
Caption: focal regions involved previously reported, as well as some novel, genes altered in BC (**S8**)
Genes (36): ADAM18, ADAM2, ADAM32, ADAM9, ADGRA2, ADRB3, ASH2L, BAG4, BRF2, DDHD2, DUSP26, EIF4EBP1, ERLIN2, FGFR1, GOLGA7, GOT1L1, HTRA4, IDO1, IDO2, KCNU1, LETM2, LSM1, NSD3, PLEKHA2, PLPBP, PLPP5, RAB11FIP1, RNF122, SFRP1, STAR, TACC1, TCIM, TM2D2, UNC5D, ZMAT4, ZNF703

Column: crt-2021-854_S11_Table.xlsx-S11_Table-Unnamed_1
Caption: focal regions involved previously reported, as well as some novel, genes altered in BC (S8–**S11 Table**)
Genes (14): ABCC12, DNAJA2, GPT2, HDIP1, ITFG1, MYLK3, NETO2, ORC6, PHKB, SHCBP1, TP53TG3, TP53TG3B, TP53TG3C, VPS35

Column: crt-2021-854_S11_Table.xlsx-S11_Table-Unnamed_6
Caption: focal regions involved previously reported, as well as some novel, genes altered in BC (S8–**S11 Table**)
Genes (8): DCUN1D4, ERVMER34-1, LRRC66, RASL11B, SCFD2, SGCB, SPATA18, USP46

Column: crt-2021-854_S11_Table.xlsx-S11_Table-Unnamed_7
Caption: focal regions involved previously reported, as well as some novel, genes altered in BC (S8–**S11 Table**)
Genes (21): ABL1, ASB6, ASS1, C9orf50, C9orf78, CRAT, EXOSC2, FNBP1, FUBP3, GPR107, IER5L, NCS1, NTMT1, PRDM12, PRRX2, PTGES, PTPA, QRFP, TOR1A, TOR1B, USP20

Column: crt-2021-854_S11_Table.xlsx-S11_Table-Unnamed_10
Caption: focal regions involved previously reported, as well as some novel, genes altered in BC (S8–**S11 Table**)
Genes (91): ARL2, ATG2A, ATL3, BAD, BATF2, C11orf68, CAPN1, CATSPERZ, CCDC85B, CCDC88B, CDC42BPG, CDC42EP2, CDCA5, CFL1, COX8A, CTSW, DNAJC4, DPF2, DRAP1, EFEMP2, EHBP1L1, EHD1, ESRRA, FAM89B, FAU, FERMT3, FIBP, FKBP2, FLRT1, FOSL1, FRMD8, GPHA2, GPR137, KAT5, KCNK4, KCNK7, LGALS12, LTBP3, MACROD1, MAJIN, MAP3K11, MAP4K2, MARK2, MEN1, MRPL49, MUS81, NAA40, NAALADL1, NRXN2, NUDT22, OTUB1, OVOL1, PCNX3, PLAAT2, PLAAT3, PLAAT4, PLCB3, POLA2, PPP1R14B, PPP2R5B, PRDX5, PYGM, RASGRP2, RCOR2, RELA, RNASEH2C, RPS6KA4, RTN3, SAC3D1, SCYL1, SF1, SIPA1, SLC22A11, SLC22A12, SLC25A45, SNX15, SNX32, SPDYC, SPINDOC, STIP1, SYVN1, TIGD3, TM7SF2, TRMT112, TRPT1, TSGA10IP, VEGFB, ZFPL1, ZFTA, ZNHIT2, ZNRD2

Column: crt-2021-854_S11_Table.xlsx-S11_Table-Unnamed_11
Caption: focal regions involved previously reported, as well as some novel, genes altered in BC (S8–**S11 Table**)
Genes (263): ABCB1, ABCB4, ABHD11, ACHE, ACTL6B, ADAM22, AGFG2, AKAP9, ALKBH4, ANKIB1, AP1S1, AP4M1, ARPC1A, ARPC1B, ASB4, ASL, ASNS, ATP5MF, ATP5MF-PTCD1, AUTS2, AZGP1, BAIAP2L1, BAZ1B, BCL7B, BET1, BHLHA15, BRI3, BUD23, BUD31, CACNA2D1, CALCR, CALN1, CASD1, CASTOR2, CCDC146, CCL24, CCL26, CD36, CDK14, CDK6, CFAP69, CLDN12, CLDN15, CLDN3, CLDN4, CLIP2, CNPY4, COL1A2, COL26A1, COPS6, CPSF4, CRCP, CROT, CUX1, CYP3A4, CYP3A43, CYP3A5, CYP3A7, CYP3A7-CYP3A51P, CYP51A1, DBF4, DLX5, DLX6, DMTF1, DNAJC30, DTX2, DYNC1I1, EIF4H, ELAPOR2, ELN, EPHB4, EPO, ERV3-1, FAM133B, FAM185A, FBXO24, FGL2, FIS1, FKBP6, FZD1, FZD9, GAL3ST4, GALNT17, GATAD1, GIGYF1, GJC3, GNAI1, GNAT3, GNB2, GNG11, GNGT1, GPC2, GRM3, GSAP, GTF2I, GTF2IRD1, GTF2IRD2, GTF2IRD2B, GTPBP10, GUSB, HEPACAM2, HGF, HIP1, HSPB1, IFT22, KCTD7, KPNA7, KRIT1, LAMTOR4, LAT2, LIMK1, LMTK2, LRCH4, LRRC17, LRRD1, LRWD1, MAGI2, MBLAC1, MCM7, MDH2, MEPCE, METTL27, MLXIPL, MOGAT3, MOSPD3, MTERF1, MUC12, MUC17, MYL10, NAT16, NCF1, NPTX2, NSUN5, NYAP1, OCM2, OR2AE1, ORAI2, PCLO, PCOLCE, PDAP1, PDK4, PEG10, PEX1, PHTF2, PILRA, PILRB, PLOD3, POLR2J, POLR2J2, POLR2J3, POM121, POM121C, POMZP3, PON1, PON2, PON3, POP7, POR, PPP1R35, PPP1R9A, PRKRIP1, PTCD1, PTPN12, PVRIG, RABGEF1, RASA4, RBM48, RCC1L, RFC2, RHBDD2, RSBN1L, RUNDC3B, SAMD9, SAMD9L, SAP25, SBDS, SDHAF3, SEMA3A, SEMA3C, SEMA3D, SEMA3E, SERPINE1, SGCE, SH2B2, SLC12A9, SLC25A13, SLC25A40, SMURF1, SPACDR, SPDYE2, SPDYE2B, SPDYE3, SPDYE5, SPDYE6, SPDYE8, SRI, SRRM3, SRRT, SSC4D, STAG3, STEAP1, STEAP2, STEAP4, STX1A, STYXL1, TAC1, TAF6, TBL2, TECPR1, TEX47, TFPI2, TFR2, TMEM120A, TMEM130, TMEM243, TMEM248, TMEM270, TMEM60, TPST1, TRAPPC14, TRIM4, TRIM50, TRIM56, TRIM73, TRIM74, TRIP6, TRRAP, TSC22D4, TYW1, TYW1B, UFSP1, UPK3B, UPK3BL1, VGF, VKORC1L1, VPS37D, VPS50, YWHAG, ZAN, ZBED8L, ZCWPW1, ZKSCAN1, ZKSCAN5, ZNF107, ZNF117, ZNF138, ZNF273, ZNF3, ZNF394, ZNF655, ZNF679, ZNF680, ZNF716, ZNF727, ZNF735, ZNF736, ZNF789, ZNF804B, ZNF92, ZNHIT1, ZP3, ZSCAN21, ZSCAN25

Column: crt-2021-854_S11_Table.xlsx-S11_Table-Unnamed_13
Caption: focal regions involved previously reported, as well as some novel, genes altered in BC (S8–**S11 Table**)
Genes (49): ABCG4, ARCN1, ATP5MG, BCL9L, C1QTNF5, C2CD2L, CBL, CD3D, CD3E, CD3G, CENATAC, CXCR5, DDX6, DPAGT1, DRC12, FOXR1, H2AX, HINFP, HMBS, HYOU1, IFT46, JAML, KMT2A, MCAM, MFRP, MPZL2, MPZL3, NECTIN1, NHERF4, NLRX1, OAF, PHLDB1, POU2F3, RNF26, RPS25, SCN2B, SCN4B, SLC37A4, THY1, TMEM25, TMPRSS4, TRAPPC4, TREH, TRIM29, TTC36, UBE4A, UPK2, USP2, VPS11

Column: crt-2021-854_S11_Table.xlsx-S11_Table-Unnamed_14
Caption: focal regions involved previously reported, as well as some novel, genes altered in BC (S8–**S11 Table**)
Genes (40): ABR, BHLHA9, CRK, DOC2B, DPH1, GEMIN4, GLOD4, HIC1, INPP5K, LIAT1, METTL16, MNT, MRM3, MYO1C, NXN, OVCA2, PAFAH1B1, PITPNA, PRPF8, RFLNB, RILP, RPA1, RPH3AL, RTN4RL1, SCARF1, SERPINF1, SERPINF2, SGSM2, SLC43A2, SMG6, SMYD4, SRR, TIMM22, TLCD2, TLCD3A, TRARG1, TSR1, VPS53, WDR81, YWHAE

Column: crt-2021-854_S11_Table.xlsx-S11_Table-Unnamed_15
Caption: focal regions involved previously reported, as well as some novel, genes altered in BC (S8–**S11 Table**)
Genes (33): ARL11, CAB39L, CBY2, CDADC1, COG3, CPB2, CYSLTR2, DLEU7, EBPL, ERICH6B, ESD, FNDC3A, HTR2A, ITM2B, KCNRG, KPNA3, LCP1, LPAR6, LRCH1, MED4, MLNR, NUDT15, PHF11, RB1, RCBTB1, RCBTB2, RUBCNL, SETDB2, SIAH3, SPRYD7, SUCLA2, TRIM13, ZC3H13

Column: crt-2021-854_S11_Table.xlsx-S11_Table-Unnamed_16
Caption: focal regions involved previously reported, as well as some novel, genes altered in BC (S8–**S11 Table**)
Genes (763): AARS1, ABAT, ABCA3, ABCC1, ABCC11, ABCC12, ABCC6, ACD, ACSF3, ACSM1, ACSM2A, ACSM2B, ACSM3, ACSM5, ADAD2, ADAMTS18, ADAT1, ADCY7, ADCY9, ADGRG1, ADGRG3, ADGRG5, AGRP, AHSP, AKTIP, ALDOA, ALG1, AMDHD2, AMFR, ANKRD11, ANKS3, ANKS4B, ANTKMT, AP1G1, APOBR, APRT, AQP8, ARHGAP17, ARHGDIG, ARL2BP, ARL6IP1, ARMC5, ASPHD1, ATF7IP2, ATMIN, ATP2A1, ATP2C2, ATP6V0C, ATP6V0D1, ATXN1L, ATXN2L, AXIN1, B3GNT9, BAIAP3, BANP, BBS2, BCAR1, BCKDK, BCL7C, BCO1, BEAN1, BFAR, BICDL2, BMERB1, BOLA2, BOLA2B, BRD7, BRICD5, C16orf46, C16orf54, C16orf78, C16orf82, C16orf86, C16orf89, C16orf90, C16orf95, C16orf96, C1QTNF8, CA5A, CA7, CACNA1H, CACNG3, CALB2, CAPN15, CAPNS2, CARHSP1, CARMIL2, CASKIN1, CBFA2T3, CBFB, CBLN1, CCDC102A, CCDC154, CCDC78, CCL17, CCL22, CCNF, CCP110, CD19, CD2BP2, CDH1, CDH11, CDH13, CDH15, CDH16, CDH3, CDH5, CDH8, CDIP1, CDIPT, CDR2, CDT1, CDYL2, CEMP1, CENPN, CENPT, CEP20, CES1, CES2, CES3, CES4A, CES5A, CETP, CFAP119, CFAP20, CFAP263, CFDP1, CHD9, CHMP1A, CHP2, CHST4, CHST5, CHST6, CHTF18, CHTF8, CIAO2B, CIAO3, CIAPIN1, CIBAR2, CIITA, CKLF, CKLF-CMTM1, CLCN7, CLDN6, CLDN9, CLEC16A, CLEC18A, CLEC18B, CLEC18C, CLEC3A, CLMB, CLN3, CMC2, CMIP, CMTM1, CMTM2, CMTM3, CMTM4, CMTR2, CNEP1R1, CNGB1, CNOT1, CNTNAP4, COG4, COG7, COG8, COQ7, COQ9, CORO1A, CORO7, CORO7-PAM16, COTL1, COX4I1, COX6A2, CPNE2, CPNE7, CPPED1, CRAMP1, CREBBP, CRISPLD2, CRYM, CSNK2A2, CTCF, CTF1, CTRB1, CTRB2, CTRL, CTU2, CX3CL1, CYB5B, CYBA, CYLD, DCTN5, DCTPP1, DCUN1D3, DDX19A, DDX19B, DDX28, DECR2, DEXI, DHODH, DHX38, DNAAF1, DNAAF8, DNAH3, DNAJA2, DNAJA3, DNASE1, DNASE1L2, DOC2A, DOK4, DPEP1, DPEP2, DPEP3, DRC7, DUS2, DYNC1LI2, DYNLRB2, E2F4, E4F1, EARS2, ECI1, EDC4, EEF2K, EEF2KMT, EIF3C, EIF3CL, ELMO3, ELOB, EMC8, EME2, EMP2, ENKD1, ERCC4, ERI2, ERN2, ESRP2, EXOC3L1, EXOSC6, FA2H, FAHD1, FAM234A, FBRS, FBXL16, FBXL19, FBXL8, FBXO31, FCSK, FHOD1, FIMP1, FLYWCH1, FLYWCH2, FOXC2, FOXF1, FOXL1, FTO, FUS, GABARAPL2, GALNS, GAN, GCSH, GDE1, GDPD3, GFER, GFOD2, GGA2, GINS2, GINS3, GLG1, GLIS2, GLYR1, GNAO1, GNG13, GNPTG, GOT2, GP2, GPR139, GPRC5B, GPT2, GREP1, GRIN2A, GSE1, GSG1L, GSPT1, GTF3C1, HAGH, HAGHL, HAPSTR1, HAS3, HBA1, HBA2, HBM, HBQ1, HBZ, HCFC1R1, HDIP1, HEATR3, HERPUD1, HIRIP3, HMOX2, HP, HPR, HS3ST2, HS3ST4, HS3ST6, HSBP1, HSD11B2, HSD17B2, HSD3B7, HSDL1, HSF4, HYDIN, IFT140, IFT38, IGFALS, IGSF6, IL17C, IL21R, IL27, IL32, IL34, IL4R, INO80E, IQCK, IRF8, IRX3, IRX5, IRX6, IST1, ITFG1, ITGAD, ITGAL, ITGAM, ITGAX, ITPRIPL2, JMJD8, JPH3, KARS1, KAT8, KATNB1, KATNIP, KCNG4, KCTD13, KCTD19, KCTD5, KDM8, KIAA0513, KIF22, KIFC3, KLHDC4, KLHL36, KNOP1, KRABD5, KREMEN2, LAT, LCAT, LCMT1, LDAF1, LDHD, LITAF, LMF1, LONP2, LPCAT2, LRRC36, LUC7L, LYRM1, MAF, MAP1LC3B, MAPK3, MAPK8IP3, MARF1, MARVELD3, MATCAP1, MAZ, MBTPS1, MCRIP2, MEAK7, MEFV, MEIOB, METRN, METTL22, METTL26, METTL9, MGRN1, MLKL, MLST8, MLYCD, MMP15, MMP2, MMP25, MON1B, MOSMO, MPG, MPHOSPH6, MPV17L, MRPL28, MRPS34, MRTFB, MSLN, MSRB1, MT1A, MT1B, MT1E, MT1F, MT1G, MT1H, MT1M, MT1X, MT2A, MT3, MT4, MTHFSD, MTSS2, MVD, MVP, MYH11, MYL11, MYLK3, N4BP1, NAA60, NAE1, NAGPA, NDE1, NDRG4, NDUFAB1, NDUFB10, NECAB2, NETO2, NFAT5, NFATC2IP, NFATC3, NHERF2, NHLRC4, NIP7, NKD1, NLRC3, NLRC5, NME3, NME4, NMRAL1, NOB1, NOD2, NOL3, NOMO1, NOMO2, NOMO3, NOXO1, NPIPB3, NPRL3, NPW, NQO1, NRN1L, NSMCE1, NTAN1, NTHL1, NTN3, NUBP1, NUBP2, NUDT16L1, NUDT21, NUDT7, NUP93, NUPR1, NUTF2, OGFOD1, OR1F1, OR2C1, ORAI3, ORC6, OSGIN1, OTOA, PABPN1L, PAGR1, PALB2, PAM16, PAQR4, PARD6A, PARN, PDF, PDIA2, PDILT, PDP2, PDPK1, PDPR, PDXDC1, PDZD9, PGAP6, PGP, PHAF1, PHKB, PHKG2, PHLPP2, PIEZO1, PIGQ, PKD1, PKD1L2, PKD1L3, PKMYT1, PLA2G10, PLA2G15, PLCG2, PLEKHG4, PLK1, PLLP, PMFBP1, PMM2, POLR2C, POLR3E, POLR3K, PPL, PPP4C, PRKCB, PRM1, PRM2, PRM3, PRMT7, PRR14, PRR35, PRRT2, PRSS21, PRSS22, PRSS27, PRSS33, PRSS36, PRSS41, PRSS53, PRSS54, PRSS8, PSKH1, PSMB10, PSMD7, PSME3IP1, PTX4, PYCARD, PYDC1, QPRT, RAB11FIP3, RAB26, RAB40C, RABEP2, RANBP10, RBBP6, RBFOX1, RBL2, RFWD3, RGS11, RHBDF1, RHBDL1, RHOT2, RIPOR1, RMI2, RNF151, RNF166, RNF40, RNPS1, ROGDI, RPGRIP1L, RPL13, RPL3L, RPS15A, RPS2, RPUSD1, RRAD, RRN3, RSL1D1, RSPRY1, RUSF1, SALL1, SBK1, SCNN1B, SCNN1G, SDR42E1, SEC14L5, SEPHS2, SETD1A, SETD6, SEZ6L2, SF3B3, SGF29, SH2B1, SHCBP1, SHISA9, SIAH1, SLC12A3, SLC12A4, SLC22A31, SLC38A7, SLC38A8, SLC5A11, SLC5A2, SLC6A2, SLC7A5, SLC7A6, SLC7A6OS, SLC9A5, SLX1A, SLX1B, SLX4, SMG1, SMPD3, SNAI3, SNN, SNRNP25, SNTB2, SNX20, SNX29, SOCS1, SOX8, SPATA33, SPG7, SPMIP8, SPN, SPNS1, SPSB3, SRCAP, SRL, SRRM2, SSTR5, ST3GAL2, STUB1, STX1B, STX4, SULT1A1, SULT1A2, SULT1A3, SULT1A4, SYCE1L, SYNGR3, SYT17, TAF1C, TANGO6, TAOK2, TAT, TBC1D10B, TBC1D24, TBL3, TBX6, TEDC2, TEKT5, TELO2, TENT4B, TERB1, TERF2, TERF2IP, TFAP4, TGFB1I1, THAP11, THOC6, THUMPD1, TIGD7, TK2, TLCD3B, TMC5, TMC7, TMED6, TMEM114, TMEM170A, TMEM186, TMEM204, TMEM208, TMEM219, TMEM231, TNFRSF12A, TNFRSF17, TNP2, TNRC6A, TOX3, TP53TG3, TP53TG3B, TP53TG3C, TPPP3, TPSAB1, TPSB2, TPSD1, TPSG1, TRADD, TRAF7, TRAP1, TRAPPC2L, TRIM72, TSC2, TSNAXIP1, TSR3, TUFM, TVP23A, TXNDC11, TXNL4B, UBALD1, UBE2I, UBFD1, UBN1, UMOD, UNKL, UQCC4, UQCRC2, USB1, USP10, USP31, USP7, UTP4, VAC14, VASN, VAT1L, VKORC1, VPS35, VPS35L, VPS4A, VWA3A, WDR24, WDR59, WDR90, WFDC1, WFIKKN1, WWOX, WWP2, XPO6, XYLT1, YPEL3, ZC3H18, ZC3H7A, ZCCHC14, ZDHHC1, ZDHHC7, ZFHX3, ZFP1, ZFP90, ZFPM1, ZG16, ZG16B, ZKSCAN2, ZNF174, ZNF19, ZNF200, ZNF205, ZNF213, ZNF23, ZNF263, ZNF267, ZNF319, ZNF423, ZNF469, ZNF48, ZNF500, ZNF597, ZNF598, ZNF629, ZNF646, ZNF668, ZNF688, ZNF689, ZNF747, ZNF75A, ZNF764, ZNF768, ZNF771, ZNF778, ZNF785, ZNF821, ZNF843, ZNRF1, ZP2, ZSCAN10, ZSCAN32

Column: crt-2021-854_S11_Table.xlsx-S11_Table-Unnamed_17
Caption: focal regions involved previously reported, as well as some novel, genes altered in BC (S8–**S11 Table**)
Genes (31): ACTB, AIMP2, AP5Z1, CCZ1, CCZ1B, CYTH3, DAGLB, EIF2AK1, FBXL18, FSCN1, GRID2IP, INTS15, KDELR2, MMD2, OCM, PAPOLB, PMS2, RAC1, RADIL, RBAK, RBAK-RBAKDN, RNF216, RSPH10B, RSPH10B2, SLC29A4, TNRC18, USP42, WIPI2, ZDHHC4, ZNF12, ZNF853

Column: crt-2021-854_S11_Table.xlsx-S11_Table-Unnamed_18; crt-2021-854_S11_Table.xlsx-S11_Table-Unnamed_27
Caption: focal regions involved previously reported, as well as some novel, genes altered in BC (S8–**S11 Table**)
Genes (218): AAMP, ABCA12, ABCB6, ACKR3, ACSL3, AGAP1, AGFG1, AGXT, ALPG, ALPI, ALPP, ANKMY1, ANKZF1, ANO7, AP1S3, AQP12A, AQP12B, ARL4C, ARMC9, ARPC2, ASB1, ASB18, ASIC4, ATG16L1, ATG4B, ATG9A, ATIC, B3GNT7, BARD1, BCS1L, BOK, C2orf72, CAB39, CAPN10, CATIP, CCL20, CDK5R2, CFAP65, CHPF, CHRND, CHRNG, CNOT9, CNPPD1, COL4A3, COL4A4, COL6A3, COPS7B, COPS8, COPS9, CRYBA2, CTDSP1, CUL3, CXCR1, CXCR2, CYP27A1, D2HGDH, DAW1, DES, DGKD, DIS3L2, DNAJB2, DNER, DNPEP, DOCK10, DRC11, DTYMK, DUSP28, ECEL1, EFHD1, EIF4E2, EPHA4, ERBB4, ESPNL, FAM124B, FARP2, FARSB, FBXO36, FEV, FN1, GAL3ST2, GBX2, GIGYF2, GLB1L, GMPPA, GPBAR1, GPC1, GPR35, GPR55, HDAC4, HDLBP, HES6, HJURP, HTR2B, IFT54, IGFBP2, IGFBP5, IHH, IKZF2, ILKAP, ING5, INHA, INPP5D, IRS1, ITM2C, KCNE4, KCNJ13, KIF1A, KLHL30, LRRFIP1, MAB21L4, MFF, MLPH, MOGAT1, MREG, MRPL44, MTERF4, NDUFA10, NEU2, NEU4, NGEF, NHEJ1, NMUR1, NPPC, NUCLEOLIN, NYAP2, OBSL1, OR6B2, OR6B3, OTOS, PASK, PAX3, PDCD1, PDE6D, PECR, PER2, PID1, PLCD4, PNKD, PPP1R7, PRKAG3, PRLH, PRR21, PRSS56, PSMD1, PTMA, PTPRN, RAB17, RAMP1, RBM44, RESP18, RETREG2, RHBDD1, RNF25, RNPEPL1, RPL37A, RUFY4, SAG, SCG2, SCLY, SERPINE2, SGPP2, SH3BP4, SLC11A1, SLC16A14, SLC19A3, SLC23A3, SLC4A3, SMARCAL1, SNED1, SNORC, SP100, SP110, SP140, SP140L, SPAG16, SPATA3, SPEG, SPHKAP, SPP2, STK11IP, STK16, STK25, STK36, TEX44, THAP4, TIGD1, TM4SF20, TMBIM1, TMEM169, TMEM198, TNP1, TNS1, TRIP12, TRPM8, TTLL4, TUBA4A, TUBA4B, TWIST2, UBE2F, UGT1A1, UGT1A10, UGT1A3, UGT1A4, UGT1A5, UGT1A6, UGT1A7, UGT1A8, UGT1A9, USP37, USP40, VIL1, VWC2L, WDFY1, WNT10A, WNT6, XRCC5, ZFAND2B, ZNF142

Column: crt-2021-854_S11_Table.xlsx-S11_Table-Unnamed_19
Caption: focal regions involved previously reported, as well as some novel, genes altered in BC (S8–**S11 Table**)
Genes (58): ABCC10, BICRAL, BYSL, C6orf132, CAPN11, CCND3, CNPY3, CRIP3, CUL7, CUL9, DLK2, DNPH1, FRS3, GNMT, GTPBP2, GUCA1A, GUCA1B, HSP90AB1, KLC4, KLHDC3, LRRC73, MAD2L1BP, MEA1, MED20, MRPL14, MRPL2, MRPS10, MRPS18A, NFKBIE, PEX39, PEX6, POLH, POLR1C, PPP2R5D, PRICKLE4, PRPH2, PTCRA, PTK7, RPL7L1, RRP36, RSPH9, SLC22A7, SLC29A1, SLC35B2, SRF, TAF8, TBCC, TJAP1, TMEM63B, TOMM6, TRERF1, TTBK1, UBR2, USP49, VEGFA, XPO5, YIPF3, ZNF318

Column: crt-2021-854_S11_Table.xlsx-S11_Table-Unnamed_21
Caption: focal regions involved previously reported, as well as some novel, genes altered in BC (S8–**S11 Table**)
Genes (530): A1CF, ABCC2, ABLIM1, ABRAXAS2, ACADSB, ACSL5, ACSM6, ACTA2, ACTR1A, ADAM12, ADAM8, ADAMTS14, ADD3, ADGRA1, ADIRF, ADK, ADO, ADRA2A, ADRB1, AFAP1L2, AGAP4, AGAP5, AGAP6, AGAP9, AIFM2, ALDH18A1, ALOX5, ANAPC16, ANK3, ANKRD1, ANKRD2, ANKRD22, ANTXRL, ANXA11, ANXA7, ANXA8, ANXA8L1, AP3M1, ARHGAP19, ARHGAP22, ARID5B, ARL3, ARMH3, ARMS2, AS3MT, ASAH2, ASAH2B, ASCC1, ATAD1, ATE1, ATOH7, ATP5MK, ATRNL1, AVPI1, BAG3, BBIP1, BCCIP, BICC1, BLNK, BLOC1S2, BMPR1A, BNIP3, BORCS7, BTAF1, BTBD16, BTRC, BUB3, C10orf105, C10orf120, C10orf53, C10orf62, C10orf71, C10orf88, C10orf90, C10orf95, CABCOCO1, CACUL1, CALHM1, CALHM2, CALHM3, CALY, CAMK2G, CASP7, CC2D2B, CCAR1, CCDC172, CCDC186, CCDC6, CCNJ, CCSER2, CDH23, CDHR1, CDK1, CEP55, CFAP43, CFAP46, CFAP58, CFAP70, CH25H, CHAT, CHCHD1, CHST15, CHST3, CHUK, CISD1, CLRN3, CNNM1, CNNM2, COL13A1, COL17A1, COMTD1, COX15, CPEB3, CPN1, CPXM2, CRTAC1, CSTF2T, CTBP2, CTNNA3, CUEDC2, CUTC, CUZD1, CWF19L1, CYP17A1, CYP26A1, CYP26C1, CYP2C18, CYP2C19, CYP2C8, CYP2C9, CYP2E1, DCLRE1A, DDIT4, DDX21, DDX50, DENND10, DHX32, DKK1, DLG5, DMBT1, DNA2, DNAJB12, DNAJC12, DNAJC9, DNMBP, DNTT, DOCK1, DPCD, DPYSL4, DRGX, DUSP29, DUSP5, DUX4, DYDC1, DYDC2, EBF3, ECD, ECHS1, EDRF1, EEF1AKMT2, EGR2, EIF3A, EIF4EBP2, EIF5AL1, ELOVL3, EMX2, ENO4, ENTPD1, ENTPD7, ERCC6, ERLIN1, EXOC6, EXOSC1, FAM13C, FAM149B1, FAM170B, FAM204A, FAM241B, FAM24A, FAM24B, FAM25A, FAM25C, FAM25G, FAM53B, FANK1, FAS, FBXL15, FBXW4, FFAR4, FGF8, FGFBP3, FGFR2, FHIP2A, FOXI2, FRA10AC1, FRAT1, FRAT2, FRG2B, FRMPD2, FUOM, GBF1, GDF10, GDF2, GFRA1, GHITM, GLRX3, GLUD1, GOLGA7B, GOT1, GPAM, GPR15LG, GPR26, GPRIN2, GRID1, GRK5, GSTO1, GSTO2, HABP2, HECTD2, HELLS, HERC4, HHEX, HIF1AN, HK1, HKDC1, HMX2, HMX3, HNRNPH3, HOGA1, HPS1, HPS6, HPSE2, HSPA12A, HTR7, HTRA1, IDE, IFIT1, IFIT1B, IFIT2, IFIT3, IFIT5, IKZF5, INA, INPP5A, INPP5F, INSYN2A, IPMK, ITPRIP, JAKMIP3, JMJD1C, KAT6B, KAZALD1, KCNIP2, KCNK18, KCNMA1, KIF11, KIF20B, KIFBP, KLLN, KNDC1, LBX1, LCOR, LDB1, LDB3, LGI1, LHPP, LIPA, LIPF, LIPJ, LIPK, LIPM, LIPN, LOXL4, LRIT1, LRIT2, LRMDA, LRRC18, LRRC20, LRRC27, LRRTM3, LZTS2, MACROH2A2, MAPK8, MARVELD1, MAT1A, MBL2, MCMBP, MCU, MGMT, MICU1, MINPP1, MKI67, MMP21, MMRN2, MMS19, MORN4, MRPL43, MRPS16, MSMB, MSS51, MTG1, MXI1, MYOF, MYOZ1, MYPN, NANOS1, NCOA4, NDST2, NDUFB8, NEURL1, NEUROG3, NFKB2, NHLRC2, NKX1-2, NKX2-3, NKX6-2, NOC3L, NODAL, NOLC1, NPFFR1, NPM3, NPS, NRAP, NRBF2, NRG3, NSMCE4A, NT5C2, NUDT13, NUTM2A, NUTM2D, OAT, OGA, OGDHL, OIT3, OPALIN, OPN4, OR13A1, P4HA1, PALD1, PANK1, PAOX, PAPSS2, PARG, PAX2, PBLD, PCBD1, PCDH15, PCGF5, PCGF6, PDCD11, PDCD4, PDE6C, PDLIM1, PDZD7, PDZD8, PGAM1, PGBD3, PHYHIPL, PI4K2A, PIK3AP1, PITX3, PKD2L1, PLA2G12B, PLAC9, PLAU, PLCE1, PLEKHA1, PLEKHS1, PLPP4, PNLIP, PNLIPRP1, PNLIPRP2, PNLIPRP3, POFUT4, POLL, POLR3A, PPA1, PPIF, PPP1R3C, PPP2R2D, PPP3CB, PPRC1, PRAP1, PRDX3, PRF1, PRKG1, PRLHR, PRXL2A, PSAP, PSD, PSTK, PTEN, PTPN20, PTPRE, PWWP2B, PYROXD2, R3HCC1L, RAB11FIP2, RBM20, RBP3, RBP4, REEP3, RGR, RGS10, RHOBTB1, RNLS, RPP30, RPS24, RRP12, RTKN2, RUFY2, SAMD8, SAR1A, SCD, SEC23IP, SEC24C, SEC31B, SEMA4G, SFR1, SFRP5, SFTPA1, SFTPA2, SFTPD, SFXN2, SFXN3, SFXN4, SGMS1, SGPL1, SH2D4B, SH3PXD2A, SHLD2, SHOC2, SHTN1, SIRT1, SLC16A12, SLC16A9, SLC18A2, SLC18A3, SLC25A16, SLC25A28, SLC29A3, SLC35G1, SLC68A1, SLF2, SLIT1, SLK, SMC3, SMNDC1, SNCG, SORBS1, SORCS1, SORCS3, SPMIP5, SPOCK2, SPRN, SRGN, STAMBPL1, STK32C, STN1, STOX1, SUFU, SUPV3L1, SYCE1, SYNPO2L, SYT15, TACC2, TACR2, TAF5, TBATA, TBC1D12, TCERG1L, TCF7L2, TCTN3, TDRD1, TECTB, TET1, TEX36, TFAM, TIAL1, TIMM23, TLL2, TLX1, TM9SF3, TMEM26, TMEM273, TNKS2, TRIM8, TRUB1, TSPAN14, TSPAN15, TUBGCP2, TYSND1, UBE2D1, UBTD1, UNC5B, UROS, USP54, UTF1, VAX1, VCL, VDAC2, VENTX, VPS26A, VSIR, VSTM4, VTI1A, VWA2, WAPL, WASHC2A, WASHC2C, WBP1L, WDFY4, WDR11, WNT8B, XPNPEP1, ZCCHC24, ZDHHC16, ZDHHC6, ZFAND4, ZFYVE27, ZMIZ1, ZNF22, ZNF365, ZNF488, ZNF503, ZNF511, ZNF518A, ZRANB1, ZSWIM8, ZWINT
